Paper: PMC9709075 (part 1 of 2)
Source: Rummagene, which extracts columns of genes from supplementary tables. Genes are given as human symbols even where the study used another organism, and not in the table's order.

Column: 41598_2022_24792_MOESM10_ESM.xlsx-Fig1A_592_genes-WASH7P
Caption: GEO under the accession number GSE206606. All gene groups utilized are listed in table **S1**  Supplementary Table S1
Genes (482): AANAT, ABCC11, ABCD1, ABHD16A, ABI1, ABRAXAS1, ACBD5, ACOD1, ACOT9, ACP2, ACSL1, ADAMTSL3, ADGRE5, ADRB2, AFF1, AGAP5, AGBL2, AGPAT3, AIDA, AIM2, AKAP7, AKIRIN2, AMER1, ANKIB1, ANKRD22, ANKRD24, ANKRD45, ANO5, ANXA10, ANXA2R, AP5B1, APOBEC3C, APOBEC3H, ARAP2, ARHGAP20, ARHGAP27, ARHGEF3, ARL5B, ARL6IP6, ASB4, ASCL2, ASPHD2, ATG3, ATP13A1, ATXN7L1, B3GNT2, B4GALT5, BAG1, BARD1, BATF3, BAZ2A, BBX, BCL2L14, BIRC2, BLNK, BLTP3A, BLVRA, BMAL2, BRCA2, BRIP1, C1GALT1, C1GALT1C1, C20orf141, C21orf91, C3orf38, C5orf15, C5orf58, C6orf62, CACNB2, CAMK2D, CARD6, CASP8, CAST, CCDC117, CCDC181, CCDC184, CCL3L1, CCL4, CCL7, CCNA1, CCNK, CCNL1, CCNYL1, CCR3, CD164, CD2AP, CD38, CD40, CD47, CD69, CD80, CDC73, CDKL1, CDKL2, CDKN2D, CEP57L1, CFH, CFHR3, CGAS, CHD8, CHRNA2, CHRNB2, CHST12, CLVS1, CNDP2, CNGA4, CNOT4, COG5, CPEB2, CPT1A, CSAG1, CSAG2, CSNK1G1, CTRL, CUL4B, CXCL13, CXCL17, CXCL9, CYREN, DCC, DDX52, DECR1, DEDD, DEFB1, DEK, DENND1A, DENND1B, DENND5A, DERL1, DGKG, DHRSX, DNAAF1, DNAJC1, DNAJC13, DOP1A, DUOX2, DUOXA2, DYNLT1, EBAG9, EFL1, EID3, EIF4E3, ELF1, ELF4, ELK4, ELMO2, ELOVL7, ENDOD1, ENTPD5, ENTREP3, EPHA7, ERP44, EXOC3L4, FAM120AOS, FAM135A, FAM241A, FAM53A, FAM76B, FAM8A1, FBXL8, FBXO7, FFAR2, FGD6, FOXD4L1, FRMD3, FUT4, GALM, GANC, GAREM1, GARIN4, GBP7, GCH1, GCNT1, GLRX, GNG5, GOLM1, GPBP1, GPD2, GPR180, GRAMD1B, GRIN3A, GRIP2, GSTK1, GTF2B, GZMB, H2AC18, H2BC21, H3-3B, HAPLN3, HAVCR1, HBG2, HELB, HESX1, HEXD, HNF4G, HPS5, HPSE, HTR4, IDO2, IFNA1, IFNA13, IFNA14, IFNA2, IFNA8, IFNG, IFNW1, IGF2BP3, IKBKE, IL15, IL31RA, IMPA1, INPP5D, INSL6, INTS12, ITIH4, JAK2, JAK3, KARS1, KAT2B, KCNH7, KCTD14, KIAA1958, KIF6, KIR2DL4, KIR3DL1, KPNB1, L2HGDH, LACTB, LAG3, LARP4B, LARP7, LGALS8, LGMN, LIFR, LIMD1, LIN52, LIPM, LMNB1, LRCH2, LRFN1, LRP2, LSM12, LTA, LVRN, LYSMD2, MALT1, MAML2, MAP2K6, MAP3K7CL, MAT2B, MCOLN2, MCUB, MEF2A, MFN1, MIER1, MKRN1, MLLT6, MMAA, MORC3, MSL3, MT1M, MUC15, MVB12B, MVP, MYCBP2, MYOF, NADK, NAGK, NASP, NBN, NCOA3, NDUFC2-KCTD14, NECAP1, NEMP1, NEURL3, NHLRC3, NKAIN1, NOS2, NR2E1, NRBP1, NSUN3, NSUN6, NTRK2, NUDCD1, NUP205, NUP62, NUPR1, NXF1, OTUD4, PANK2, PANX1, PAQR8, PARP11, PARP4, PEX3, PHACTR2, PIWIL4, PLAAT3, PLAGL1, PLCH1, PLEKHA7, PLEKHF2, PLEKHH2, PLEKHO1, PLSCR4, PNRC2, POLA2, PPA1, PPEF2, PPM1J, PPP2R2A, PPP3CC, PRDM8, PRPF3, PRXL2C, PSMA2, PSMA3, PSMA4, PSMA6, PSMC2, PTPRA, RAB12, RAB29, RAB3GAP1, RAB8A, RAB8B, RABGAP1L, RAD9A, RAET1E, RALB, RAPGEF2, RASGEF1B, RBBP6, RBM11, RBM22, RBM43, RDM1, RELA, RFX5, RGL1, RGS1, RGS6, RHOH, RIC1, RICTOR, RIMS2, RIN2, RIPK2, RMC1, RMI2, RNF138, RNF19A, RNF217, RNF43, RPS6KC1, RRAGC, RTCB, RTKN2, RUMY1, RUNX3, SAA4, SAT1, SAV1, SCIMP, SCIN, SCLT1, SCUBE2, SELENOO, SEMA4A, SEMA4D, SERPINB1, SERPINB9, SETX, SFT2D2, SH2D4B, SH3GLB1, SIDT2, SIGLEC1, SLAMF1, SLAMF7, SLC16A4, SLC22A16, SLC25A30, SLC26A4, SLC27A3, SLC2A12, SLC52A1, SLC71A1, SLFN12L, SLFN13, SLFN5, SLITRK2, SMCHD1, SMCO2, SMIM35, SMPD3, SNTG1, SNW1, SNX10, SNX6, SOS1, SPHKAP, SPPL2A, SRGAP2, SRSF4, SSB, SSTR2, ST3GAL5, STAC3, STAG3, STAP1, STARD4, STARD5, STIMATE, STIMATE-MUSTN1, STK40, STOM, STX17, SWT1, TANK, TASL, TBC1D3C, TBX19, TCAF2, TENT4A, TENT4B, TESPA1, TGIF2-RAB5IF, THAP3, THOC2, TIA1, TIMD4, TINF2, TIPARP, TMBIM1, TMED7-TICAM2, TMEM123, TMEM171, TMEM219, TMEM268, TMX1, TNKS2, TOX4, TRIM31, TRIP12, TRIP4, TTC21A, TTC23, TXNDC11, UBA6, UBALD2, UBC, UBE2Z, UBR2, UBXN2A, UNC13C, USP15, USP25, USP28, USP6NL, USPL1, UVRAG, VAMP5, VCPIP1, VEGFC, VEZF1, VRTN, VSIG10L, WASHC4, WDFY1, WDR25, XRN1, YME1L1, ZBED1, ZBTB32, ZBTB43, ZC3H12A, ZC3H12C, ZFYVE26, ZNF101, ZNF224, ZNF267

Column: 41598_2022_24792_MOESM10_ESM.xlsx-Fig1A_468_genes-AL645608_8
Caption: GEO under the accession number GSE206606. All gene groups utilized are listed in table **S1**  Supplementary Table S1
Genes (396): ACE2, ACKR4, ACSL5, ACTN2, ADAR, ADPRS, AGRN, AKT2, AMBRA1, ANGPTL1, ANKFY1, APH1A, APOBEC3A, APOBEC3F, APOBEC3G, APOL1, APOL2, APOL3, APOL4, APOL6, ARID5A, ARMCX1, ART3, ATF3, ATP10A, BAK1, BATF2, BAZ1A, BCL2L13, BIRC3, BLOC1S3, BLZF1, BST2, BTC, BTN3A1, BTN3A3, C17orf67, C4A, C4B, C4orf33, CACNA1A, CACNA1I, CACNG8, CALCOCO2, CALHM6, CARD16, CASP1, CASP10, CASP4, CASP7, CCDC194, CCDC71L, CCL5, CCL8, CD274, CD7, CDK17, CDK18, CEACAM1, CETP, CFB, CFLAR, CHMP5, CIMAP1B, CLDN23, CMPK2, CMTR1, CNDP1, CNP, COXFA4L3, CPEB3, CR1L, CSAG3, CSRNP1, CSRNP2, CTNNBL1, CX3CL1, CXCL10, CXCL11, CXorf38, CYLD, CYP21A2, CYP2J2, DAPP1, DCP1A, DDO, DDX60, DDX60L, DGLUCY, DHX58, DLL1, DNAJA1, DNPEP, DROSHA, DTX3L, DUSP5, EHD4, EIF2AK2, EPSTI1, ERAP1, ETV7, EXOC3L1, FAM111A, FBXO39, FBXO6, FGD2, FLT3LG, FMR1, FNDC7, FNIP2, FYTTD1, GABRR1, GBP1, GBP2, GBP3, GBP4, GBP5, GCG, GIMAP2, GIMAP4, GMPR, GNB4, GNRH2, GRIPAP1, GSDMD, GTPBP1, GTPBP2, HDX, HEATR9, HELZ2, HERC5, HERC6, HES4, HIRA, HLA-B, HLA-C, HLA-DOB, HLA-E, HLA-F, HSH2D, IDO1, IFI16, IFI27, IFI35, IFI44, IFI44L, IFI6, IFIH1, IFIT1, IFIT1B, IFIT2, IFIT3, IFIT5, IFITM1, IFITM2, IFITM3, IFNB1, IFNL1, IFNL2, IFNL3, IL15RA, IL18BP, IL1RN, IL22RA1, IL27, IL4I1, IL7, IRF1, IRF2, IRF7, IRF9, ISG15, ISG20, ITPRIP, JADE2, KCNB1, KIAA0040, KLF6, KLHDC7B, L3MBTL4, LAMP3, LAP3, LGALS3BP, LGALS9, LMO2, LRP10, LY6E, LYPD5, MAPK8IP2, MASTL, MAX, MCL1, MDK, MED25, MEP1B, MICB, MLKL, MOB3C, MOV10, MPIG6B, MT2A, MX1, MX2, MYD88, MYH3, N4BP1, NAPA, NAT8, NCOA7, NDUFA9, NECTIN2, NFE2L3, NLRC5, NMI, NOD1, NPAS3, NT5C2, NT5C3A, NUB1, OAS1, OAS2, OAS3, OASL, OGFR, OPTN, OTOF, PABIR3, PARP10, PARP12, PARP14, PARP3, PARP8, PARP9, PATL1, PAX5, PCGF5, PDCD1LG2, PDGFRL, PDZD2, PHACTR4, PHF11, PI4K2B, PIK3R3, PLA1A, PLAAT2, PLAAT4, PLEKHA4, PLEKHG7, PLSCR1, PLSCR2, PMAIP1, PML, PNPT1, PPM1K, PRKD2, PRRG4, PSMB10, PSMB8, PSMB9, PSME1, PSME2, PSMF1, PXT1, PYGM, RASGRP3, RBCK1, RBMS2, RET, RHBDF2, RHEBL1, RIGI, RILP, RIPK1, RIPOR2, RNF114, RNF122, RNF19B, RNF213, RNF31, RORB, RRBP1, RSAD2, RTP4, RUBCN, RUFY4, RUSC1, SAMD4A, SAMD9, SAMD9L, SAMHD1, SAP130, SCARB2, SECTM1, SELL, SERPING1, SFI1, SHFL, SHISA5, SIDT1, SLC12A7, SLC15A3, SLC25A28, SLC25A47, SLC37A1, SLC6A12, SLC8A2, SLFN12, SMARCA5, SMG7, SMTNL1, SOCS1, SP100, SP110, SP140, SP140L, SPATS2L, SPMIP11, SPTBN5, SPTLC2, SQOR, STAT1, STAT2, STAT3, STAT6, STAU1, STK24, STX11, SUSD3, SYTL3, TAGAP, TAP1, TAP2, TAPBP, TAPBPL, TCF4, TDRD7, TENT5A, TESK2, TGIF2, THTPA, TICAM1, TLDC2, TLE4, TLK2, TLR3, TMEM106A, TMEM140, TMEM229B, TMEM50A, TMEM62, TNF, TNFAIP3, TNFRSF10A, TNFSF10, TNFSF13B, TOP1, TOR1B, TRADD, TRAF2, TRAFD1, TRANK1, TREX1, TRIM14, TRIM21, TRIM22, TRIM25, TRIM26, TRIM34, TRIM38, TRIM5, TRIM56, TRIM69, TTC38, TUBA8, TULP2, TYMP, UBA7, UBE2L6, UNC93B1, UNK, USF1, USP11, USP18, USP42, WARS1, WDR86, WHAMM, XAF1, XIRP1, YEATS2, ZBP1, ZBTB42, ZC3HAV1, ZCCHC2, ZNF107, ZNFX1

Column: 41598_2022_24792_MOESM10_ESM.xlsx-Fig1A_503_genes-TNFRSF14
Caption: GEO under the accession number GSE206606. All gene groups utilized are listed in table **S1**  Supplementary Table S1
Genes (378): ABCA9, ABTB2, ACHE, ADCY10, ADGRE1, AKAP14, AKAP17A, AKAP8L, AKT1, ALKAL2, AMPH, ANKRD35, AP5Z1, ARHGAP17, ARL10, ASMT, ATCAY, ATP10D, ATXN7, AZIN2, B2M, B3GNT7, BBC3, BCO1, BEST1, BICDL2, BICRA, BPI, BRD2, BTN2A1, C11orf96, C19orf18, C1R, C1orf162, C1orf167, C2CD4A, CAND2, CASS4, CASZ1, CBLC, CCDC62, CCDC73, CCDC9, CCN4, CCNP, CD300A, CD68, CD79A, CDC42EP4, CDO1, CEP164, CH25H, CHRNB1, CIB3, CMYA5, CNBD2, CNR2, CNTN4, COASY, COL23A1, COL2A1, CPED1, CPNE9, CRHR2, CRYBG1, CSF1, CTSO, CTSS, CTSW, CUEDC1, CXCL16, CYP2C8, CYTH1, DACT3, DBF4B, DCAF4L1, DDX43, DHX34, DHX37, DLGAP3, DNAH9, DNAJA4, DRD2, DTNA, EGR1, EGR2, EGR4, ELAVL3, ELOVL3, ENPP3, EPHA1, ERAP2, ERICH3, ERN2, ETV6, EWSR1, EXT1, FAM180A, FAM184B, FAP, FBXL19, FBXL7, FCGR2A, FITM1, FKBP11, FOS, FOSB, FXYD6, GAST, GATA3, GATA6, GCNT4, GLI3, GNA15, GNG7, GPR68, GPR84, GPRIN1, GRHL1, GRINA, GRM4, GRM8, GSG1L, GTF2F1, HAAO, HAMP, HAX1, HCAR2, HCAR3, HCLS1, HDAC6, HEG1, HEPH, HES7, HFE, HIC1, HK2, HLA-A, HMX1, HORMAD2, HOXB4, HSPA6, HTRA4, ICAM1, ICAM4, ID4, IER2, IFFO1, IFI30, IFNL4, IGDCC3, IGSF8, IHO1, IL12RB1, IL13, IL17RC, IL17RE, IL23A, IL34, IL40, IL4R, INAFM1, INTS1, IQSEC3, IRAG1, IRAK2, IRF2BPL, ISY1-RAB43, JAM2, JSRP1, JUN, JUNB, KCND1, KCND3, KCNJ15, KDM2A, KIAA1217, KIAA1755, KIF19, KLF4, KLHL10, KLK10, KLKB1, KPTN, LARS2, LCK, LDHC, LGR5, LIPG, LMF2, LRRC25, LRRC3, LRRN4CL, LY86, MAD2L1BP, MAFF, MAP3K19, MAP7D1, MARK2, MB21D2, MCHR1, MED15, MEF2C, MFSD12, MICALL2, MIER2, MISFA, MMP13, MOBP, MRGBP, MRPL17, MSX1, MYL4, MYO1H, MYOZ1, MYOZ3, NAALADL1, NFASC, NFIX, NFKB2, NFKBIA, NFKBIE, NHLH1, NKD1, NKIRAS2, NKX3-1, NLRP9, NMRK2, NOCT, NOD2, NUP210L, NUP93, OAF, OR52K2, OSMR, OVOL1, OXT, PARP15, PATL2, PEAK3, PECAM1, PFKFB4, PHKG1, PHRF1, PHYHD1, PIK3AP1, PKD1L3, PLA2G4C, PLAUR, POPDC2, POU2F3, PPFIA4, PPP1R15A, PPP1R18, PPP1R27, PRAM1, PRDM16, PRKCE, PRMT7, PROX1, PRPH2, PRR5, PRRG1, PSD, PSORS1C2, PSTPIP2, PTCRA, PTGIR, PTN, QRICH1, RAB19, RAB43, RABAC1, RAET1L, RAMP1, RBPJL, REC8, RELB, REM2, REXO1, RFTN2, RGS7, RNF103-CHMP3, RPS6KL1, RRAD, RSPH10B, S1PR2, SAA2, SAA2-SAA4, SBNO2, SCARF1, SELENOK, SEMA3D, SERTAD1, SERTAD3, SETD1A, SF3B4, SH2B3, SH3KBP1, SHC1, SHC4, SHCBP1L, SIRPB2, SIX1, SLA2, SLC10A1, SLC16A12, SLC16A3, SLC1A3, SLC25A25, SLC26A5, SLC38A5, SLC6A13, SLC6A9, SLC8A1, SLCO4C1, SNX31, SOCS3, SORCS1, SPHK1, SPSB1, SST, STAT5A, STING1, STX16, SUN2, SV2A, SYN1, SYNE3, TARM1, TCIRG1, TCOF1, TDRD10, TEKTIP1, TEX14, TG, TGM2, THEMIS2, TMEM109, TMEM132A, TMEM63A, TMEM88, TMPRSS2, TNFRSF1B, TNFSF14, TNRC18, TPRX1, TRARG1, TRIM44, TRIM71, TRIM72, TSC22D4, TSGA10IP, TSKS, TSPOAP1, TSTD1, UBE2O, UBFD1, UBQLNL, UGT3A2, VWA3A, WFIKKN2, ZC3H3, ZFP36, ZFP36L1, ZMYND15, ZNF296, ZNF444, ZNF536, ZNF541, ZNF560, ZNF668, ZNF737, ZNF777, ZNF787, ZNF880, ZNF888, ZSWIM4

Column: 41598_2022_24792_MOESM10_ESM.xlsx-Fig2A_1061_genes-PLEKHN1
Caption: GEO under the accession number GSE206606. All gene groups utilized are listed in table **S1**  Supplementary Table S1
Genes (737): ABI3BP, ABTB2, ACAN, ACOX3, ADAD2, ADAM18, ADAM22, ADAM32, ADAM33, ADAMTS12, ADAMTS7, ADCY10, ADGRL4, ADM, ADM5, ADPRM, AFF3, AHRR, AIFM2, AKAP14, ALAS1, ALB, ALDOB, ALX4, AMH, AMHR2, AMN, AMOTL2, AMPD1, ANGPT1, ANKRD18B, ANKRD33B, ANKRD34B, ANKRD7, ANKS4B, ANO4, ANXA4, ANXA5, APOBEC3B, APOBEC3D, APOO, ARF1, ARHGAP23, ARHGEF10, ARHGEF19, ARHGEF33, ARHGEF38, ARHGEF4, ARL9, ARMH4, ARNT2, ASAH2, ASAH2B, ASPRV1, ATAD1, ATF5, ATP2A1, ATP6V0A4, ATP6V1G1, ATP8A2, ATRNL1, AUTS2, AVIL, AXL, B4GALNT3, BAAT, BAHCC1, BAIAP2L1, BAIAP3, BEND4, BMP2, BNIP5, BOC, BRD2, C11orf96, C16orf46, C1R, C2orf66, C3orf52, C4orf51, C9orf152, CA14, CA4, CABP5, CACNG6, CADPS, CADPS2, CALB1, CALHM5, CAMK4, CAND2, CAPSL, CARMIL2, CASP12, CASP3, CASZ1, CATSPERG, CBR1, CCDC148, CCDC152, CCDC169, CCDC32, CCDC73, CCDC83, CCK, CCNP, CD247, CDC20B, CDH17, CDK5R1, CENPN, CERS3, CFAP299, CFAP45, CFAP54, CHAF1B, CHD5, CHRM1, CHRNA10, CHRNA9, CHRNB1, CIB3, CKB, CLDN10, CLEC2A, CLEC9A, CLIC1, CLIC3, CMC2, CMTM2, CMYA5, CNBD2, CNTN1, CNTNAP5, COBL, COL12A1, COL14A1, COL21A1, COL2A1, COL4A4, COLGALT2, CPLX4, CPNE5, CPT1C, CRYBB3, CSTF3, CTRC, CTSL, CUBN, CUL1, CXCL12, CYP2W1, CYP39A1, CYP4F12, DAND5, DAXX, DCAF4L1, DCHS2, DCK, DCT, DDIT3, DDN, DHDH, DHFR, DIPK2B, DLG3, DMKN, DNAH12, DNAH3, DNAH7, DNAI7, DNAJC15, DNTTIP1, DPF2, DPP4, DQX1, DSCC1, DTX1, DTX3, DZIP1, EDARADD, EFCAB8, EFCC1, EFNB2, EGFL6, EHBP1, ELF3, EML6, ENPP2, ENTPD3, ENTREP2, EPHA6, EPHB2, EPPK1, ERN2, ESPNL, EXOSC9, EXPH5, EXT1, EXT2, EYA1, F11, FAM149A, FAM169A, FAM184A, FAM184B, FAM228A, FAM81B, FAP, FBLL1, FBXL2, FBXO40, FBXO47, FER1L6, FERMT2, FGF12, FGF6, FGF7, FGG, FHDC1, FHL2, FILIP1, FKBP11, FKBP1B, FLACC1, FOXD4, FOXD4L5, FOXI1, FRAS1, FRMD7, FSTL4, FTCD, FXYD6, GABPB1, GALNT15, GALNT18, GALNT3, GALNT8, GAREM2, GAST, GBX1, GCNT2, GCNT4, GCSAML, GDAP1, GGTLC2, GHSR, GIPC2, GJB7, GJC2, GLYAT, GLYATL1, GNG4, GNGT1, GOLGA6A, GOLT1A, GPM6B, GPR15LG, GPR19, GPR37, GPR37L1, GPR83, GRAMD1C, GRAMD2A, GRIA4, GRIN2B, GRIP1, GRM2, GRTP1, GSDMC, GSG1L, GSTO2, GTF2F1, GTF2IRD2, GTPBP4, GUCY1A1, GYS2, H4C8, HAP1, HEPH, HGD, HGFAC, HIP1R, HKDC1, HNF1A, HNRNPH3, HOOK1, HORMAD1, HOXB8, HOXB9, HPCA, HSD11B2, HSD17B3, HSPA1B, HSPA2, HSPB9, HTR2A, ICAM4, IDI2, IFITM10, IGDCC3, IGFBP4, IGSF8, IHO1, IL11, IL12A, IL12RB2, IL13, IL17RD, IL17REL, IL1R2, IL23A, IL2RA, IL36RN, IL3RA, INHBC, INSYN1, IQCJ-SCHIP1, IRGM, ITGA10, ITGA2B, ITGB6, ITIH2, ITIH3, ITLN2, JAM2, JPH2, KCNAB3, KCND1, KCND3, KCNH3, KCNIP1, KCNJ12, KCNN1, KCNS1, KDF1, KIAA1549, KIAA1549L, KIAA1671, KIAA1755, KIF17, KIF25, KIF5C, KIRREL2, KLB, KLK10, KLKB1, LAMP5, LARP1B, LASP1NB, LDHAL6B, LDHC, LEKR1, LGALS4, LGI4, LGR5, LHFPL4, LNX1, LOXL4, LPO, LRG1, LRRC31, LRRC32, LRRN2, LRRN4CL, LSMEM1, LSMEM2, LTBP1, LY6G6C, LYVE1, LZTS1, MAD2L1BP, MAIP1, MAMDC2, MANBAL, MAP3K15, MAP3K19, MAP7D2, MAPT, MAST1, MATN1, MATN3, MATN4, MCC, MED15, MEGF11, MESD, MGAM2, MGARP, MGAT4C, MGST1, MIA3, MIPOL1, MKX, MOXD1, MPO, MPP4, MPPED2, MRAP2, MRPL16, MRPL40, MRPS22, MS4A5, MSH4, MSRB3, MSX1, MT1A, MTMR7, MUC1, MUC19, MUC4, MYBL1, MYBPHL, MYH15, MYH7B, MYL12A, MYL12BP2, MYO16, MYO18B, MYO1H, MYO5C, MYOC, MYOCOS, MYOM3, MYOZ3, MYPN, NAALAD2, NCR3, NDUFB3, NEB, NECTIN3, NFASC, NFIX, NGFR, NHLH1, NID2, NIM1K, NKD1, NKIRAS2, NKX3-1, NLGN1, NLRP9, NME7, NME9, NPIPB9, NPR2, NPR3, NPY1R, NRSN2, NSG2, NSUN7, NT5E, NTN1, NTN4, NUP210L, NXPE4, ODAPH, OLFML2A, OOEP, OR52N4, OSMR, OSR2, OTOR, OVOL2, P2RX3, PADI6, PAK5, PALM2AKAP2, PAMR1, PAQR6, PARP15, PCDH15, PCDH18, PCMT1, PCYT1B, PDZD9, PELI1, PGAP1, PGAP4, PI16, PIH1D2, PIM3, PIWIL2, PKD1L3, PKHD1, PKHD1L1, PLA2G10, PLAA, PLAC8L1, PLAT, PLEKHA6, PLEKHS1, PLPPR3, PLVAP, PNCK, PODN, POLDIP3, POLR3D, POPDC2, PP2D1, PPP1R15A, PPP1R9A, PRDM16, PRDM4, PRG4, PRICKLE1, PRKAG3, PRKD1, PRKG1, PRLR, PRPH2, PRSS12, PRTN3, PSD, PSMA5, PSMC3IP, PSORS1C1, PSPN, PTCHD4, PTP4A1, PTPA, PTPRU, PXDNL, RAB25, RAB44, RADIL, RANBP3L, RARB, RAVER2, RBFOX3, RBPJL, RBPMS, RBX1, RCN1, RCOR2, RCVRN, RDH12, RDH16, REEP2, RELN, REM2, RFTN2, RGMA, RGN, RGS9, RHBDL1, RHCE, RHCG, RIIAD1, RIMKLB, RMDN3, RNF144A, RNF212B, RNF223, ROPN1L, RPA2, RPL28, RPL39L, RSPH10B2, RSPH4A, RUMY2, RXFP1, S100A14, SAA1, SAA2, SAA2-SAA4, SACK1A, SACK1E, SAP18, SBK3, SCAND3, SCG2, SCN2A, SCN3A, SCN3B, SDS, SELENBP1, SEMA3B, SERPINB10, SERPINB2, SERPINC1, SFRP2, SH2D4A, SH2D5, SH3D19, SHC1, SHCBP1L, SLC10A1, SLC16A12, SLC16A9, SLC22A14, SLC22A2, SLC23A1, SLC23A3, SLC25A25, SLC25A34, SLC26A5, SLC35A4, SLC36A3, SLC38A5, SLC44A4, SLC4A10, SLC4A5, SLC5A1, SLC5A11, SLC6A13, SLC6A4, SLC9C1, SLC9C2, SMAD3, SMIM23, SMOC1, SMU1, SMYD2, SNAI1, SNIP1, SNX31, SOAT2, SOHLH2, SOX15, SPACA4, SPACDR, SPAG1, SPATA21, SPDYE4, SPMIP2, SPON1, SPRN, SPSB1, SPTB, SRD5A2, SRGAP2B, SST, ST8SIA6, STBD1, STX19, STXBP5L, SUGCT, SULT2B1, SV2A, SVOPL, SYBU, SYNDIG1L, SYNPO2, SYT15, SYT16, SYTL2, SYTL5, TAC3, TACR1, TARM1, TASOR2, TCAP, TCF24, TCF7, TCF7L1, TEAD2, TEKT1, TEKT2, TGM6, TIAM2, TINCR, TJP2, TLE5, TLL2, TLR10, TLX2, TMEM139, TMEM200B, TMEM212, TMEM213, TMEM221, TMEM54, TMEM9B, TMPRSS12, TMPRSS13, TMPRSS2, TNFSF11, TNNT3, TNR, TNXB, TOMM40L, TOR1A, TRAPPC3L, TRARG1, TRIB2, TRIL, TRIM6, TRPM5, TSPAN8, TSPOAP1, TTC23L, TTC39A, TUBB1, TXN, UBE2F, UBE2S, UBL4B, UCMA, UNC5C, UTP6, VASH2, VCAM1, VEPH1, VSTM5, VWA3A, VWA3B, VWA5B2, VXN, WDR64, WNT4, WSCD2, XG, YJEFN3, YJU2, ZAR1L, ZBBX, ZBTB21, ZCCHC10, ZDHHC9, ZFHX4, ZFR2, ZNF311, ZNF385B, ZNF385C, ZNF433, ZNF496, ZNF521, ZNF596, ZNF618, ZNF684, ZNF730, ZNF860, ZNG1A, ZNG1B, ZNRF3, ZPLD1

Column: 41598_2022_24792_MOESM10_ESM.xlsx-Fig2A_620_genes-AL645608_8
Caption: GEO under the accession number GSE206606. All gene groups utilized are listed in table **S1**  Supplementary Table S1
Genes (511): AANAT, ACKR4, ACOT9, ACTN2, ADAR, ADGRE5, ADPRS, AGBL2, AGPAT3, AGRN, AIDA, AKAP7, AKIRIN2, AMBRA1, ANGPTL1, ANKFY1, ANXA10, ANXA2R, APH1A, APOBEC3A, APOBEC3C, APOBEC3F, APOBEC3G, APOBEC3H, APOL1, APOL2, APOL3, ARHGAP27, ARID5A, ARL5B, ARL6IP6, ARMCX1, ART3, ATG3, ATP10A, ATP13A1, ATXN7L1, B4GALT5, BAG1, BAK1, BATF2, BAZ1A, BCL2L13, BCL2L14, BLOC1S3, BLVRA, BLZF1, BRCA2, BRIP1, BST2, BTC, C17orf67, C1GALT1, C1GALT1C1, C3orf38, C4A, C4B, C4orf33, C5orf15, C5orf58, CACNA1A, CACNA1I, CALCOCO2, CALHM6, CARD16, CASP1, CASP10, CASP7, CCDC181, CCDC194, CCL5, CCL8, CCNK, CCNYL1, CCR3, CD274, CD38, CD40, CD69, CD7, CDKL1, CEACAM1, CETP, CFH, CFLAR, CGAS, CHMP5, CHRNA2, CHRNB2, CHST12, CMPK2, CMTR1, CNDP1, CNDP2, CNOT4, CNP, CPEB2, CPEB3, CR1L, CSAG2, CSAG3, CSRNP1, CSRNP2, CTNNBL1, CXCL10, CXCL11, CYP21A2, CYP2J2, DCP1A, DDX60, DDX60L, DEFB1, DEK, DERL1, DGKG, DHRSX, DHX58, DNAAF1, DNAJA1, DNAJC1, DNPEP, DOP1A, DTX3L, DUOX2, DUSP5, DYNLT1, EBAG9, EFL1, EHD4, EIF2AK2, EIF4E3, ELF4, ELMO2, ENDOD1, ENTPD5, EPSTI1, ERP44, ETV7, EXOC3L1, FAM120AOS, FBXL8, FBXO39, FBXO6, FBXO7, FFAR2, FGD2, FLT3LG, FMR1, FNDC7, FNIP2, FOXD4L1, FRMD3, FYTTD1, GABRR1, GAREM1, GARIN4, GBP1, GBP3, GBP4, GBP7, GCG, GIMAP4, GMPR, GNG5, GPBP1, GRIP2, GSDMD, GTF2B, GTPBP1, GTPBP2, H2AC18, H2BC21, H3-3B, HAPLN3, HAVCR1, HBG2, HDX, HEATR9, HELZ2, HERC5, HERC6, HES4, HESX1, HIRA, HLA-DOB, HLA-E, HSH2D, HTR4, IDO2, IFI16, IFI27, IFI35, IFI44, IFI44L, IFI6, IFIH1, IFIT1, IFIT1B, IFIT2, IFIT3, IFIT5, IFITM1, IFITM2, IFITM3, IFNA1, IFNA13, IFNA14, IFNA2, IFNA8, IFNB1, IFNL1, IFNL2, IFNL3, IGF2BP3, IL15, IL15RA, IL18BP, IL22RA1, IL27, IL4I1, IRF1, IRF2, IRF7, IRF9, ISG15, ISG20, ITIH4, JADE2, JAK2, KARS1, KCNB1, KCNH7, KCTD14, KIAA0040, KIAA1958, KIR2DL4, KLF6, KPNB1, LAG3, LAMP3, LAP3, LARP4B, LGALS3BP, LGALS8, LGALS9, LGMN, LIFR, LMNB1, LRFN1, LRP10, LY6E, LYPD5, MASTL, MAX, MDK, MED25, MEF2A, MEP1B, MFN1, MICB, MKRN1, MLKL, MMAA, MOV10, MPIG6B, MSL3, MVB12B, MX1, MX2, MYD88, MYH3, N4BP1, NAGK, NAPA, NAT8, NCOA7, NDUFA9, NECTIN2, NEMP1, NEURL3, NFE2L3, NKAIN1, NMI, NOD1, NR2E1, NRBP1, NSUN3, NSUN6, NT5C2, NT5C3A, NUB1, NUP205, NUP62, NUPR1, OAS1, OAS2, OAS3, OASL, OGFR, OPTN, OTOF, PABIR3, PANK2, PANX1, PARP10, PARP12, PARP14, PARP9, PATL1, PAX5, PCGF5, PDGFRL, PDZD2, PHACTR4, PHF11, PI4K2B, PIK3R3, PLA1A, PLAAT2, PLAAT3, PLAAT4, PLEKHA4, PLEKHA7, PLSCR1, PLSCR2, PLSCR4, PMAIP1, PML, PNPT1, PNRC2, PPA1, PPEF2, PPM1K, PPP2R2A, PRKD2, PRPF3, PRRG4, PSMA2, PSMA3, PSMA4, PSMB8, PSMB9, PSMC2, PSME1, PSME2, PTPRA, PXT1, PYGM, RAB12, RAB3GAP1, RAB8A, RABGAP1L, RAD9A, RAET1E, RAPGEF2, RASGEF1B, RBBP6, RBCK1, RBM43, RBMS2, RDM1, RELA, RGL1, RHEBL1, RICTOR, RIGI, RIPK1, RMC1, RMI2, RNF114, RNF138, RNF19B, RNF213, RNF31, RNF43, RORB, RPS6KC1, RRAGC, RRBP1, RSAD2, RTCB, RTKN2, RTP4, RUBCN, RUFY4, RUMY1, RUSC1, SAA4, SAMD4A, SAMD9, SAMD9L, SAT1, SAV1, SCARB2, SCLT1, SCUBE2, SECTM1, SELENOO, SELL, SHFL, SIGLEC1, SLC25A28, SLC25A47, SLC2A12, SLC52A1, SLC8A2, SLFN12L, SLFN13, SMARCA5, SMCHD1, SMIM35, SMTNL1, SNW1, SNX6, SOCS1, SP100, SP110, SP140L, SPATS2L, SPTLC2, SRGAP2, SRSF4, SSB, SSTR2, ST3GAL5, STAP1, STAT1, STAT2, STAT6, STAU1, STIMATE, STIMATE-MUSTN1, STK24, STX17, SWT1, TAGAP, TANK, TAP1, TAP2, TCF4, TDRD7, TENT4A, TENT5A, THAP3, TICAM1, TIMD4, TINF2, TLK2, TLR3, TMBIM1, TMEM106A, TMEM123, TMEM140, TMEM219, TMEM229B, TMEM268, TMEM50A, TMEM62, TMX1, TNFRSF10A, TNFSF10, TNFSF13B, TOR1B, TOX4, TRADD, TRAFD1, TRANK1, TREX1, TRIM21, TRIM22, TRIM25, TRIM26, TRIM31, TRIM5, TRIM56, TRIM69, TRIP4, TTC21A, TTC23, TULP2, TXNDC11, UBA7, UBC, UBE2L6, UBE2Z, UNC13C, UNC93B1, USP11, USP15, USP18, USP25, USP42, USP6NL, VAMP5, VEGFC, WARS1, WDR86, XAF1, XRN1, YEATS2, YME1L1, ZBED1, ZBP1, ZBTB32, ZBTB42, ZBTB43, ZC3HAV1, ZCCHC2, ZNF101, ZNF107, ZNFX1
